Source: Rummagene, which extracts columns of genes from supplementary tables. Genes are given as human symbols even where the study used another organism, and not in the table's order.

Genes (17): SPCS2, NDFIP1, RPS24, SLCO3A1, RPL10, XBP1, UQCR11, IFNGR2, VEGFA, FDX2, CUEDC2, SLC25A4, RBM17, MAPKAP1, ARFGAP2, CMTM6, FBXL18
Column: main.nxml-Table_1-Univariate_COX_regression_analysis; mmc12.docx-2-Univariate_COX_regression_analysis

Genes (33): CAP1, RPL10, PGS1, FBXL18, RPS24, SPCS2, SLC25A4, HEXB, OGT, TRAM1, CUEDC2, RBM17, DAD1, CMTM6, TPD52, PTOV1, XBP1, S100A10, TMBIM6, UQCR11, ARFGAP2, IFNGR2, MVB12B, TMED2, PPP1R15A, BTG1, FDX2, VEGFA, NUDCD3, MAPKAP1, AP2A2, NDFIP1, SLCO3A1
Column: mmc7.pdf-0-Gene

Genes (16): VEGFA, MAPKAP1, UQCR11, FDX2, IFNGR2, SPCS2, RPS24, RBM17, FBXL18, CMTM6, RPL10, SLC25A4, CUEDC2, XBP1, SLCO3A1, NDFIP1
Column: mmc7.pdf-1-Unnamed_0

Genes (5): ARG1, MRC1, CIDEC, GAPDH, VEGFA
Column: mmc12.docx-0-Gene

Genes (9): MAPKAP1, VEGFA, MRC1, AFP, CIDEC, HSPA5, ARG1, CD63, TSG101
Column: mmc12.docx-1-Name

Paper: PMC11070763
